Source: Rummagene, which extracts columns of genes from supplementary tables. Genes are given as human symbols even where the study used another organism, and not in the table's order.

Genes (9): TLR2 GABRG1 GABRP ACHE CHRNA7 CHAT FASLG TICAM1 PSEN1
Column: jvms-84-585.nxml--Symbol
Caption: the control group. The main genes whose expression increased or decreased are summarized in **Table 2**  Major variable genes involved in neural functionFASLGGABRG1TICAM1TLR2CHRNA7ACHESERPInNA3NCHATPSEN1GABRP

Paper: PMC9096047
